Paper: PMC9114367
Gene lists read by software from the paper's tables and supplementary files (Rummagene). Names were converted to human gene symbols, whatever the organism studied; row order is not kept.

Column: 41598_2022_Article_12353.nxml--Type_of_Variant
Caption: Genome-wide scan was performed, and 13 significant SNPs were identified, as shown in Table **2**  List of significant SNPs identified for each diseaseSEC14L1, MGAT5BCFTR–RIPK4COL8A1SPIRE1, PRELID3A, AFG3L2, TUBB6SH3PXD2A
Genes (6): COL8A1, CTTNBP2, NEURL1, NTM, TMPRSS2, ZNF385D
